Paper: PMC11546124
Source: Rummagene, which extracts columns of genes from supplementary tables. Genes are given as human symbols even where the study used another organism, and not in the table's order.

Column: mmc1.pdf-1-Table_S2
Genes (6): PRPF3, PRPF31, PRPF4, PRPF6, SF3A1, SF3B1

Column: mmc1.pdf-2-Name
Genes (24): EEF1A1, EEF1D, EEF1G, NACA, PRPF19, RPL18A, RPL28, RPL31, RPL4, RPL5, RPL7, RPS11, RPS13, RPS15, RPS28, RPS7, RPS9, RRP9, SNW1, UBA1, UBA5, UBA52, UBE2N, USP13
